Gene lists read by software from the paper's tables and supplementary files (Rummagene). Names were converted to human gene symbols, whatever the organism studied; row order is not kept.

Genes (55): RFXAP HMBS MPDZ FBXL4 DDX59 ADGRE2 BBS9 FASTKD2 MCCC1 ALMS1 NIN BCHE GALE RAD54L BSND DNAJB2 AGBL1 FZD6 GIGYF2 CYP4V2 TRIOBP TECTA DYNC2H1 ABCA7 RSPO4 PLCE1 SGCD MRAP DIAPH3 GGCX TTN DPY19L2 ITGB6 CUBN F13B PKHD1 HSPG2 CCDC39 BICC1 LRBA PTPRZ1 LRP5 C8A HMCN1 IQCB1 CYP2R1 RAG2 NLRP12 NUBPL LRIG2 DOCK8 TAT ESR1 ATF6 VANGL1
Column: 41598_2017_15544_MOESM2_ESM.xlsx-Sheet1-Gene
Caption: SIFT and as probably damaging by PolyPhen2-HDIV and PolyPhen2-HVAR and 59 (in Supplementary Table **S1**)  Supplementary Table 1

Paper: PMC5680330
